Paper: PMC10897334
Gene lists read by software from the paper's tables and supplementary files (Rummagene). Names were converted to human gene symbols, whatever the organism studied; row order is not kept.

Column: 41598_2024_53756_MOESM1_ESM.docx-1-Supplementary_Table_2_Serum_concentrations_of_Th1_Th17-associated_cytokines_in_177_children_with_suspected_appendicitis
Genes (5): IL2, IL10, IL17A, IL6, IL1B
